Source: Rummagene, which extracts columns of genes from supplementary tables. Genes are given as human symbols even where the study used another organism, and not in the table's order.

Genes (6): AADAC AGPAT2 ENPP2 GPAT3 LPCAT2 PLD1
Column: main.nxml-Table_2-Gene_symbol

Genes (5): LRRC4B MLC1 NFASC TGFB2 TRPV2
Column: main.nxml-Table_3-Gene_symbol

Genes (55): ADH1B ANO3 ANXA10 CCN4 CILP2 COL22A1 COL4A2 CRISPLD2 CXCL3 DCN DLX1 EBF1 EBF2 EN1 ESM1 ETV1 EYA4 FGF16 FGL2 FLRT2 FNDC1 ID4 JCAD KANK4 KCNAB1 LRRC4B MAF MATN2 MEOX1 MLC1 NEDD9 NFASC OMD PDLIM3 PLAT PPP1R14A PRG4 PRXL2A SEMA3F SLC39A8 SNED1 SPECC1 SUCNR1 SULF2 SYNE3 TGFB2 THY1 TIMP3 TMEM100 TNFRSF11B TNXB TRHDE TRPV2 TSHZ2 TSPAN18
Column: mmc1.pdf-3-Unnamed_0

Paper: PMC12269431
